Paper: PMC12218337
Source: Rummagene, which extracts columns of genes from supplementary tables. Genes are given as human symbols even where the study used another organism, and not in the table's order.

Column: 41598_2025_Article_7103.nxml-Table_1-Gene_name
Genes (8): ABHD4, DAGLA, DAGLB, FAAH, MGLL, NAAA, NAPEPLD, RPS16
